Paper: PMC8762271
Source: Rummagene, which extracts columns of genes from supplementary tables. Genes are given as human symbols even where the study used another organism, and not in the table's order.

Column: DataSheet3.docx-0-Area_Under_the_Curve_Glomerulus
Caption: Click here for additional data file
Genes (7): HERC6, IFI44, IFI44L, IFI6, MX1, NELL1, XAF1

Column: DataSheet2.docx-0-Gene
Caption: Click here for additional data file
Genes (98): ADAP2, ADCYAP1, AOAH, APOBEC3A, AQP9, BCL2A1, BMP2, BST2, C1QA, C1QB, C3AR1, C5AR1, CCL4, CCR1, CD14, CD163, CD300A, CD36, CD52, CD53, CDH12, CHGA, COL6A3, COLEC12, CORO1A, CPVL, CSF1R, CSTA, CTSS, CXCR4, CYBB, CYTIP, DDX3Y, DOCK2, EVI2A, EVI2B, FCER1G, FCN1, FPR3, GPR65, HCK, HERC5, HERC6, IFI27, IFI30, IFI44, IFI44L, IFI6, IFIH1, IFIT1, IFIT3, IFITM1, IL10RA, INSL4, IRF7, IRF8, ISG15, ISG20, ITGAM, ITGB2, JCHAIN, KDM5D, LAPTM5, LCP1, LY96, LYZ, MNDA, MS4A4A, MS4A6A, MX1, MX2, MYLK3, MYOZ2, NCF2, NELL1, NNMT, NT5E, OAS1, OAS2, OAS3, PTPRC, RGCC, RNASE6, RPS4Y1, RSAD2, S100A8, SAMSN1, SRGN, SRPX, SRPX2, STAT1, TFEC, THEMIS2, TLR1, TLR2, TYROBP, VSIG4, XAF1
